Paper: PMC12035898
Source: Rummagene, which extracts columns of genes from supplementary tables. Genes are given as human symbols even where the study used another organism, and not in the table's order.

Column: ijbsv21p2415s1.pdf-1-RP11_69I8_3
Genes (15): CCR10 FOXN2 HIPK3 IL6ST NCOA2 NCOA7 NEK7 SIRT1 TNKS2 TRIM2 TRUB1 ZBED6 ZDBF2 ZNF280B ZNF708

Column: ijbsv21p2415s1.pdf-2-Down-regulated_genes
Genes (12): A4GALT DKK1 EFCAB10 HK1 KRT19 NCOR2 NLGN3 OR2I1 SELPLG SLC66A3 SOCS2 WNT11

Column: ijbsv21p2415s1.pdf-2-Down_-regulated_genes_1
Genes (8): AREG ARRDC3 AXL B9D2 BATF FGF17 RRAD S100A4

Column: ijbsv21p2415s1.pdf-3-NUAK1
Genes (19): ABRACL ANKRD24 ANO9 C2orf76 CGN DUSP8 FASLG FLACC1 FOXH1 IGFBP6 IL11 ITK LCN12 PRX REC8 S100A11 SH2D5 SLC25A27 TNNT2

Column: ijbsv21p2415s1.pdf-3-LLNLR_304A6_2
Genes (20): ARHGDIB CALHM1 CHRNE CSPG4 DNAH1 FABP3 FOS FSTL3 GABBR1 GBP4 GIMAP4 IFITM10 IKZF3 KRT7 LAGE3 LDLRAD2 PFKP PLPP7 RGS20 SERTAD1

Column: ijbsv21p2415s1.pdf-3-LOXL4
Genes (17): A1BG ALX3 AMH AMPD3 AQP3 C17orf107 CCN1 CIMAP1B GIPR KRT80 NYAP1 PCOLCE PECAM1 PLK2 TFF1 UBD ZDHHC11B
